Paper: PMC12521790
Gene lists read by software from the paper's tables and supplementary files (Rummagene). Names were converted to human gene symbols, whatever the organism studied; row order is not kept.

Column: MCO2-6-e70420-s001.docx-2-Protein_microarray_and_CETSA
Genes (28): ADI1 ALOX5 BAG6 CAST CCT8 CDC42 CFAP36 EEF1D EIF2B1 EXOC5 HEATR3 MYL6 PGM3 PSME2 RTN4 RUFY3 STAT3 SUGT1 THUMPD1 TPP2 TSR1 TTC1 UBE2R2 UGP2 UNC45A USP4 ZNG1A ZW10

Column: MCO2-6-e70420-s001.docx-2-CETSA_and_DARTS
Genes (13): ACTR10 ARAP1 AUH CUL1 ERP44 MAP2K3 NRAS PLCG2 SNRNP200 TRADD TRAPPC11 USP4 WASHC5

Column: MCO2-6-e70420-s001.docx-2-Protein_microarray_and_DARTS
Genes (7): BTF3 EIF2B3 FARSB PRDX4 RABGGTB RNH1 USP4
